Paper: PMC10048266
Source: Rummagene, which extracts columns of genes from supplementary tables. Genes are given as human symbols even where the study used another organism, and not in the table's order.

Column: genes-14-00616.nxml--Gene
Genes (7): BDNF COMT GSTP1 HSPG2 NQO1 PPP1R1B RGS2

Column: genes-14-00616.nxml--Gene_OMIM_Number
Genes (7): DRD2 DRD3 DRD4 GRIN2A GRIN2B HTR2A HTR2C
